Source: Rummagene, which extracts columns of genes from supplementary tables. Genes are given as human symbols even where the study used another organism, and not in the table's order.

Genes (89): AQP1, AQP2, AQP3, AQP4, AQP5, ASIC1, ASIC2, ASIC3, ASIC4, BEST1, CACNA1A, CACNA1B, CACNA1C, CACNA1D, CATSPER1, CATSPER2, CATSPER3, CATSPER4, CFTR, CHRNA1, CHRNA2, CHRNA3, CHRNA5, CLCN1, CLCN5, CLIC1, CLIC4, CNGB3, DDI2, FXYD1, FXYD2, FXYD3, FXYD4, FXYD5, GABRA1, GABRB3, GABRP, GRIA1, GRID1, GRID2, GRIN2A, HTR3A, HTR3B, KCNE3, KCNE4, KCNH1, KCNH2, KCNJ11, KCNJ12, KCNMA1, KCNMB2, KCNMB4, KCNN1, KCNN2, KCNN3, KCNN4, KCNQ1, KCNRG, KCNV1, NALCN, NHERF4, P2RX1, P2RX2, P2RX3, P2RX4, P2RX6, P2RX7, SCN1A, SCN2A, SCN3A, SCN4A, SCN5A, SCN8A, SLC5A4, TPCN1, TPCN2, TRPC1, TRPC3, TRPC4, TRPM1, TRPM2, TRPM3, TRPM4, TRPM7, TRPV1, TRPV2, TRPV3, TRPV4, ZACN
Column: 12967_2016_Article_1038.nxml--Gene_name
Caption: Tables 4 and **5**  Ion channels genes most regulated in angiosarcoma vs controlsKCNJ16CLCNKAHCN2KCNQ2FXYD4CRACR2BAQP10KCNJ15KCNK12FXYD2KCNJ1AQP2

Genes (12): AQP10, AQP2, CLCNKA, CRACR2B, FXYD2, FXYD4, HCN2, KCNJ1, KCNJ15, KCNJ16, KCNK12, KCNQ2
Column: 12967_2016_Article_1038.nxml--Gene_identifier
Caption: Tables 4 and **5**  Ion channels genes most regulated in angiosarcoma vs controlsKCNJ16CLCNKAHCN2KCNQ2FXYD4CRACR2BAQP10KCNJ15KCNK12FXYD2KCNJ1AQP2

Paper: PMC5050926
